Source: Rummagene, which extracts columns of genes from supplementary tables. Genes are given as human symbols even where the study used another organism, and not in the table's order.

Genes (646): ALX1, ALX3, ALX4, AR, ARGFX, ARID3A, ARID3B, ARID5A, ARNT, ARNT2, ARX, ASCL1, ASCL2, ATF1, ATF2, ATF3, ATF4, ATF6, ATF7, ATOH1, ATOH7, BACH1, BACH2, BARHL1, BARHL2, BARX1, BARX2, BATF, BATF3, BCL6, BCL6B, BHLHA15, BHLHE22, BHLHE23, BHLHE40, BHLHE41, BMAL1, BSX, CDX1, CDX2, CDX4, CEBPA, CEBPB, CEBPD, CEBPE, CEBPG, CENPB, CLOCK, CREB1, CREB3, CREB3L1, CREB3L2, CREB3L4, CREB5, CREM, CRX, CTCF, CTCFL, CUX1, CUX2, DBP, DLX1, DLX2, DLX3, DLX4, DLX5, DLX6, DMBX1, DMRT1, DMRT3, DMRTA2, DMRTC2, DPRX, DRGX, DUX4, DUXA, E2F1, E2F2, E2F3, E2F4, E2F6, E2F7, E2F8, EBF1, EBF2, EBF3, EGR1, EGR2, EGR3, EGR4, EHF, ELF1, ELF2, ELF3, ELF4, ELF5, ELK1, ELK3, ELK4, EMX1, EMX2, EN1, EN2, EOMES, ERF, ERG, ESR1, ESR2, ESRRA, ESRRB, ESRRG, ESX1, ETS1, ETS2, ETV1, ETV2, ETV3, ETV4, ETV5, ETV6, EVX1, EVX2, FERD3L, FEV, FIGLA, FLI1, FOS, FOSL1, FOSL2, FOXA1, FOXA2, FOXA3, FOXB1, FOXC1, FOXC2, FOXD1, FOXD2, FOXD3, FOXE1, FOXF1, FOXF2, FOXG1, FOXH1, FOXI1, FOXJ2, FOXJ3, FOXK1, FOXK2, FOXL1, FOXL2, FOXN3, FOXO1, FOXO3, FOXO4, FOXO6, FOXP1, FOXP2, FOXP3, FOXQ1, GABPA, GATA1, GATA2, GATA3, GATA4, GATA5, GATA6, GBX1, GBX2, GCM1, GCM2, GFI1, GFI1B, GLI2, GLI3, GLIS1, GLIS2, GLIS3, GMEB1, GMEB2, GRHL1, GRHL2, GSC, GSC2, GSX1, GSX2, HAND2, HES1, HES2, HES5, HES6, HES7, HESX1, HEY1, HEY2, HIC1, HIC2, HIF1A, HINFP, HLF, HLTF, HMBOX1, HMX1, HMX2, HMX3, HNF1A, HNF1B, HNF4A, HNF4G, HOXA1, HOXA10, HOXA11, HOXA13, HOXA2, HOXA4, HOXA5, HOXA6, HOXA7, HOXA9, HOXB13, HOXB2, HOXB3, HOXB4, HOXB5, HOXB6, HOXB7, HOXB8, HOXB9, HOXC10, HOXC11, HOXC12, HOXC13, HOXC4, HOXC8, HOXC9, HOXD10, HOXD11, HOXD12, HOXD13, HOXD3, HOXD4, HOXD8, HOXD9, HSF1, HSF2, HSF4, IKZF1, INSM1, IRF1, IRF2, IRF3, IRF4, IRF5, IRF6, IRF7, IRF8, IRF9, ISL1, ISL2, ISX, JDP2, JUN, JUNB, JUND, KLF1, KLF10, KLF11, KLF12, KLF13, KLF14, KLF15, KLF16, KLF17, KLF2, KLF3, KLF4, KLF5, KLF6, KLF9, LBX1, LBX2, LEF1, LHX1, LHX2, LHX3, LHX4, LHX5, LHX6, LHX8, LHX9, LIN54, LMX1A, LMX1B, MAF, MAFA, MAFB, MAFF, MAFG, MAFK, MAX, MAZ, MECOM, MEF2A, MEF2B, MEF2C, MEF2D, MEIS1, MEIS2, MEIS3, MEOX1, MEOX2, MGA, MITF, MIXL1, MLX, MLXIP, MLXIPL, MNT, MNX1, MSANTD3, MSC, MSGN1, MSX1, MSX2, MTF1, MXI1, MYB, MYBL1, MYBL2, MYC, MYCN, MYF5, MYF6, MYOD1, MYOG, MZF1, NEUROD1, NEUROD2, NEUROG1, NEUROG2, NFAT5, NFATC1, NFATC2, NFATC3, NFATC4, NFE2, NFE2L1, NFE2L2, NFIA, NFIB, NFIC, NFIL3, NFIX, NFKB1, NFKB2, NFYA, NFYB, NFYC, NHLH1, NHLH2, NKX2-2, NKX2-3, NKX2-5, NKX2-8, NKX3-1, NKX3-2, NKX6-1, NKX6-2, NKX6-3, NOBOX, NOTO, NPAS2, NR1D1, NR1D2, NR1H4, NR1I2, NR1I3, NR2C1, NR2C2, NR2E1, NR2E3, NR2F1, NR2F2, NR2F6, NR3C1, NR3C2, NR4A1, NR4A2, NR5A1, NR5A2, NR6A1, NRF1, NRL, OLIG1, OLIG2, OLIG3, ONECUT1, ONECUT2, ONECUT3, OSR1, OSR2, OTX1, OTX2, OVOL1, OVOL2, PAX1, PAX2, PAX3, PAX4, PAX5, PAX6, PAX7, PAX9, PBX1, PBX2, PBX3, PDX1, PHOX2A, PHOX2B, PITX1, PITX2, PITX3, PKNOX1, PKNOX2, PLAG1, PLAGL1, PLAGL2, POU1F1, POU2F1, POU2F2, POU2F3, POU3F1, POU3F2, POU3F3, POU3F4, POU4F1, POU4F2, POU4F3, POU5F1, POU5F1B, POU6F1, POU6F2, PPARD, PPARG, PRDM1, PRDM15, PRDM4, PROP1, PROX1, PRRX1, PRRX2, PTF1A, RARA, RARB, RARG, RAX, RAX2, RBPJ, RBPJL, REL, RELA, RELB, REST, RFX1, RFX2, RFX3, RFX4, RFX5, RFX7, RHOXF1, RORA, RORB, RORC, RREB1, RUNX1, RUNX2, RUNX3, RXRA, RXRB, RXRG, SCRT1, SCRT2, SHOX, SHOX2, SIX1, SIX2, SIX3, SMAD3, SMAD4, SMAD5, SNAI1, SNAI2, SNAI3, SOHLH2, SOX1, SOX10, SOX11, SOX12, SOX13, SOX14, SOX15, SOX17, SOX18, SOX2, SOX21, SOX3, SOX4, SOX5, SOX6, SOX8, SOX9, SP1, SP2, SP3, SP4, SP8, SP9, SPDEF, SPI1, SPIB, SPIC, SPZ1, SREBF1, SREBF2, SRF, SRY, STAT1, STAT2, STAT3, STAT4, STAT5A, STAT5B, STAT6, TBP, TBR1, TBX1, TBX15, TBX18, TBX19, TBX2, TBX20, TBX21, TBX3, TBX4, TBX5, TBX6, TBXT, TCF12, TCF21, TCF3, TCF4, TCF7, TCF7L1, TCF7L2, TCFL5, TEAD1, TEAD2, TEAD3, TEAD4, TEF, TFAP2A, TFAP2B, TFAP2C, TFAP2E, TFAP4, TFCP2, TFDP1, TFE3, TFEB, TFEC, TGIF1, TGIF2, TGIF2LX, TGIF2LY, THAP1, THAP11, THRB, TLX2, TP53, TP63, TP73, TWIST1, TWIST2, UNCX, USF1, USF2, VAX1, VAX2, VDR, VENTX, VEZF1, VSX1, VSX2, WT1, XBP1, YY1, YY2, ZBED1, ZBTB12, ZBTB14, ZBTB18, ZBTB26, ZBTB32, ZBTB33, ZBTB6, ZBTB7A, ZBTB7B, ZBTB7C, ZEB1, ZFP42, ZFP57, ZFX, ZIC1, ZIC2, ZIC3, ZIC4, ZIC5, ZKSCAN1, ZKSCAN5, ZNF135, ZNF136, ZNF140, ZNF143, ZNF148, ZNF16, ZNF24, ZNF263, ZNF274, ZNF281, ZNF282, ZNF317, ZNF341, ZNF354C, ZNF382, ZNF384, ZNF410, ZNF423, ZNF449, ZNF460, ZNF528, ZNF652, ZNF682, ZNF684, ZNF740, ZNF75D, ZSCAN29, ZSCAN4
Column: pcbi.1009376.s007.xlsx-S4_table-Name
Caption: to each other, suggesting that they are regulated by a similar set of TFs (**S4 Table**)  Importance scores assigned to each TF from the JASPAR database.(XLSX)  Click here for additional data file

Paper: PMC8448322
